Paper: PMC9716104
Gene lists read by software from the paper's tables and supplementary files (Rummagene). Names were converted to human gene symbols, whatever the organism studied; row order is not kept.

Column: Data_Sheet_1.docx-1-mRNA
Caption: analysed at various time points: 1 day, 3 days, 1 week, 4 weeks (see **Supplementary Table 1**)  Click here for additional data file
Genes (8): ADM, BNIP3, HK2, HPRT1, OPN1MW, PDK1, SLC2A1, TNF
